Paper: PMC7916315
Source: Rummagene, which extracts columns of genes from supplementary tables. Genes are given as human symbols even where the study used another organism, and not in the table's order.

Column: 12864_2021_7456_MOESM3_ESM.xlsx-Sheet1-Gene_Symbol
Caption: genes were converted into proteins by STRING. A total of 64 interaction edges between **3**  Additional file 3: Table S3. The score of 36 genes calculated by topological analysis methods. The table contains five columns, including Gene Symbol, Radiality, Betweenness, Closeness, and Degree
Genes (36): VAV1, IL15, GABARAPL1, HSPA8, KLRD1, BCL2L1, HSP90B1, PSMD6, RAB7A, PRDX5, IL1B, PSMB7, SOD1, PSME1, PSMA4, SUGT1, HSPA4, GABARAPL2, TXN, IGF1R, HSP90AB1, PTK2, HMGB1, PLCG2, NAMPT, TRAF1, PSMD7, PAK1, NCK2, HSP90AA1, BECN1, PSMC2, IL1R2, BIRC2, ADCY6, CALM2
